Paper: PMC10136952
Source: Rummagene, which extracts columns of genes from supplementary tables. Genes are given as human symbols even where the study used another organism, and not in the table's order.

Column: main.nxml--Gene_SNP-Brain_Phenotype_Association
Caption: associated neurological phenotypes/conditions for candidate genes and genes identified via GWASs are provided in **Table 4**  Brain Imaging Phenotype Associated Genes, Their Functions, and Associated Neurologic Phenotypes/DisordersACAA1APOEAQP7ARVCFBDNFCSNK1A1CSNK1A1LCOMTDLG4DISC1ERBB4ESR1FADS2FBXW11FKBP5FXR1IGFBP7ITGA6KTN1KLME1MAPK10NLKNRG1NFATC4OXTRPLIN1PPARGPLCB2PSMF1SMAD3SLC27A1WNT2BWNT5A
Genes (7): ERBB4 OXTR COMT BDNF DLG4 FKBP5 APOE

Column: main.nxml--Symbol
Genes (34): PSMF1 IGFBP7 PPARG SMAD3 NRG1 KL FADS2 ERBB4 FBXW11 DISC1 ME1 ARVCF NLK FXR1 OXTR PLCB2 FKBP5 CSNK1A1 KTN1 WNT5A NFATC4 PLIN1 ACAA1 AQP7 APOE MAPK10 COMT ITGA6 BDNF DLG4 WNT2B SLC27A1 CSNK1A1L ESR1
